Paper: PMC13804750
Source: Rummagene, which extracts columns of genes from supplementary tables. Genes are given as human symbols even where the study used another organism, and not in the table's order.

Column: v1.xml-Table_1-Gene_or_Locus
Genes (14): ARID3A, DSTYK, FGF20, GATA3, GFRA1, GREB1L, HNF1B, ITGA8, NR6A1, PAX2, RET, SALL1, WNT4, WT1
